Paper: PMC10070453 (part 2 of 3)
Source: Rummagene, which extracts columns of genes from supplementary tables. Genes are given as human symbols even where the study used another organism, and not in the table's order.

Column: 41467_2023_36764_MOESM5_ESM.xlsx-1-gene
Caption: progenitor populations at day 4.5 (Fig. 3e). Using flow cytometry-based sorting, we isolated eGFP+ (NKX**2**)  Supplementary Data 2
Genes (2306): A1BG, AATF, ABCA1, ABCF1, ABHD17A, ABRACL, ACADVL, ACAT2, ACO2, ACOT13, ACSL3, ACSS3, ACTA2, ACTB, ACTC1, ACTG1, ACTL6A, ACTN1, ACTN2, ACTN4, ACTR2, ACTR3, ACVR2B, ACYP1, ADA, ADAM19, ADAMTS1, ADAMTS12, ADAMTS19, ADD1, ADD3, ADGRG6, ADGRL2, ADISSP, ADK, ADRM1, ADSL, ADSS2, AFAP1L1, AFAP1L2, AFDN, AFP, AGAP1, AGFG1, AGL, AGO1, AGPAT2, AGPS, AGRN, AHCY, AHCYL1, AHNAK, AHSA1, AK4, AKAP12, AKAP13, AKAP19, AKAP9, AKR1A1, AKR1B1, ALCAM, ALDH18A1, ALDH2, ALDOA, ALPK2, ALPL, ALYREF, AMBP, AMD1, AMOT, AMOTL2, ANK3, ANKRD1, ANKRD26, ANLN, ANP32A, ANP32B, ANP32E, ANTXR2, ANXA1, ANXA2, ANXA3, ANXA4, ANXA6, AP1B1, AP1M2, AP1S2, AP2S1, APEX2, APLNR, APOA1, APOA2, APOB, APOBEC3G, APOC1, APOE, APOM, APP, APPL1, APRT, ARAP3, ARGLU1, ARHGAP11A, ARHGAP11B, ARHGAP18, ARHGAP24, ARHGAP29, ARHGAP42, ARHGAP5, ARHGDIB, ARHGEF12, ARHGEF2, ARHGEF39, ARID3A, ARL2BP, ARL4C, ARL4D, ARL5B, ARL6IP1, ARL6IP5, ARL6IP6, ARLN, ARMCX3, ARPC1B, ARPC2, ARPC3, ARPC4, ARPC5, ARPC5L, ARRDC3, ARRDC4, ARSL, ART5, ASAP1, ASB2, ASCC3, ASF1B, ASH2L, ASNS, ASPH, ASPM, ATAD2, ATAD5, ATF4, ATF7IP2, ATP10D, ATP11C, ATP13A3, ATP1B1, ATP1B2, ATP2A2, ATP2B1, ATP2B4, ATP5F1A, ATP5F1B, ATP5F1C, ATP5F1D, ATP5IF1, ATP5MC1, ATP5MC3, ATP5PD, ATP5PF, ATP5PO, AURKA, AURKAIP1, AURKB, AXL, B2M, B3GNT2, B4GALT4, BAALC, BAMBI, BARD1, BASP1, BAX, BAZ1B, BAZ2B, BBX, BCAR1, BCAT1, BCCIP, BCL2L12, BCL7C, BCLAF1, BCO2, BCR, BEX1, BEX3, BEX4, BGN, BICD1, BIN1, BIRC5, BLCAP, BLM, BMP2, BMP2K, BMP4, BMP5, BMPER, BMS1, BNIP3, BORA, BRCA1, BRCA2, BRD7, BRD8, BRI3, BRIP1, BRIX1, BRWD1, BST2, BTF3, BTF3L4, BTG1, BTG2, BTG3, BUB1, BUB1B, BUB3, BZW2, C11orf96, C12orf75, C1GALT1, C1QBP, C1orf21, C1orf54, C21orf58, C2orf69, C6orf62, CA2, CACYBP, CADM1, CALB2, CALCRL, CALD1, CALM1, CALM2, CALR, CALU, CAMK2D, CAMK2N1, CAMKK2, CAP1, CAP2, CAPN2, CAPZA2, CAPZB, CARHSP1, CASD1, CAVIN1, CBFA2T2, CBR1, CBS, CBX1, CBX5, CCDC141, CCDC18, CCDC34, CCDC50, CCDC69, CCDC80, CCDC85B, CCDC88A, CCKBR, CCM2, CCN1, CCN2, CCNA2, CCNB1, CCNB1IP1, CCNB2, CCND1, CCND2, CCND3, CCNE1, CCNF, CCNG1, CCNG2, CCNI, CCNY, CCP110, CCT2, CCT3, CCT5, CCT6A, CCT8, CD164, CD1D, CD320, CD34, CD40, CD47, CD48, CD63, CD79B, CD81, CD9, CD99, CDC123, CDC20, CDC25B, CDC25C, CDC27, CDC34, CDC37, CDC42EP3, CDC6, CDCA2, CDCA3, CDCA4, CDCA5, CDCA7, CDCA8, CDH1, CDH11, CDH13, CDH2, CDH3, CDH5, CDK1, CDK4, CDK5RAP2, CDK5RAP3, CDK6, CDKN1A, CDKN1B, CDKN1C, CDKN2D, CDKN3, CDT1, CDV3, CELF4, CEMIP2, CENPA, CENPC, CENPE, CENPF, CENPH, CENPK, CENPL, CENPM, CENPN, CENPU, CENPV, CENPW, CEP128, CEP170, CEP192, CEP295, CEP350, CEP44, CEP55, CEP70, CEP78, CEP97, CER1, CERS2, CERS6, CFDP1, CFL1, CFLAR, CGN, CGNL1, CGRRF1, CHAF1A, CHCHD1, CHCHD10, CHD4, CHD9, CHEK1, CIP2A, CISD1, CIT, CITED2, CKAP2, CKAP2L, CKAP4, CKAP5, CKB, CKS1B, CKS2, CLCN5, CLDN3, CLDN6, CLDN7, CLEC11A, CLIC1, CLIC4, CLSPN, CLSTN2, CLTA, CLTC, CLU, CMAS, CMC2, CMIP, CMTM3, CMTM6, CMTM8, CMYA5, CNBP, CNKSR3, CNN1, CNN2, CNPY3, CNTNAP2, CNTRL, COCH, COL11A1, COL13A1, COL18A1, COL19A1, COL1A1, COL1A2, COL27A1, COL2A1, COL3A1, COL4A1, COL4A2, COL4A5, COL4A6, COL5A1, COL5A2, COL6A1, COL6A2, COL6A3, COL9A2, COLEC12, COMMD4, COMMD8, COPA, COPB1, COPB2, COPRS, COPS6, CORO1C, COTL1, COX17, COX5A, COX5B, COX6A1, COX6B1, COX7A2, COX7B, COX7C, COX8A, COXFA4, CPAP, CPE, CPEB4, CPED1, CPNE2, CPOX, CPS1, CPVL, CRABP1, CRABP2, CRB2, CREB3L2, CREG1, CREM, CRHBP, CRIPTO, CRLF1, CRLS1, CRYM, CSE1L, CSNK1G2, CSRP2, CST1, CST3, CTNNA3, CTNNB1, CTNNBL1, CTNND1, CTPS1, CTSB, CTSC, CTSL, CTSV, CTTNBP2, CXADR, CXCR4, CXXC5, CYB5A, CYBA, CYCS, CYP26A1, DAAM1, DAB1, DAB2, DACT1, DACT3, DAG1, DBF4, DBF4B, DCAF13, DCAF7, DCP2, DCPH1, DCTN3, DCTPP1, DCUN1D5, DDAH1, DDAH2, DDB2, DDIT4, DDT, DDX17, DDX21, DDX39A, DDX46, DEK, DENND2C, DENND4C, DENND5B, DEPDC1, DEPDC1B, DERA, DERL3, DGKI, DGKZ, DHCR7, DHFR, DHRS3, DIAPH3, DIMT1, DIO2, DIPK1B, DIXDC1, DKC1, DKK1, DKK4, DLAT, DLC1, DLGAP5, DLK1, DLL3, DMKN, DNAJA1, DNAJC1, DNAJC10, DNMT1, DNMT3B, DOCK6, DOK4, DPM1, DRAM2, DSC2, DSC3, DSG2, DSN1, DSP, DST, DSTN, DTL, DTYMK, DUSP14, DUSP4, DUSP5, DUSP6, DUSP9, DUT, DYNC2I1, DYNLL1, DYNLT1, DYNLT3, DYRK2, DYSF, DZIP3, E2F8, EBNA1BP2, EBPL, ECE1, ECH1, ECHDC2, ECI2, ECSCR, ECT2, EDIL3, EDNRA, EEF1A1, EEF1A2, EEF1B2, EEF1D, EEF1E1, EEF2, EFNB2, EGFL7, EGLN3, EHD2, EI24, EIF1AX, EIF2S1, EIF2S2, EIF2S3, EIF3B, EIF3D, EIF3E, EIF3G, EIF3K, EIF3M, EIF4A1, EIF4A2, EIF4A3, EIF4EBP1, EIF4EBP2, EIF4G1, EIF4G2, EIF5A, ELAPOR2, ELF1, ELK3, ELL2, ELOVL1, EMC9, EMILIN2, EMP2, EMP3, ENAH, ENC1, ENO1, ENO2, ENO3, ENOPH1, ENTPD4, ENY2, EOMES, EPB41, EPB41L2, EPB41L3, EPCAM, EPHA7, EPHB2, EPHB4, EPHX2, EPRS1, EPS15, EPSTI1, ERBB3, ERG, ERH, ERICH1, ERP29, ERRFI1, ESAM, ESCO2, ESF1, ESRP1, ESYT1, ETF1, ETFB, ETS1, ETV1, ETV4, EVA1B, EXPH5, EXT1, EZH2, EZR, F10, F11R, F2R, F2RL2, FABP3, FABP5, FADS1, FADS2, FAM114A1, FAM162A, FAM184A, FAM3C, FAM89A, FANCA, FANCI, FARP1, FAU, FBL, FBLN1, FBLN2, FBN2, FBXO2, FBXO32, FBXO5, FCN3, FDFT1, FDPS, FDXR, FEN1, FERMT2, FGB, FGD6, FGF10, FGF17, FGFBP3, FGFR1, FGFR2, FGFR3, FGFR4, FHL3, FIGN, FILIP1, FILIP1L, FKBP10, FKBP1A, FKBP4, FLI1, FLNA, FLNB, FLNC, FLRT2, FLRT3, FLT1, FMOD, FN1, FNBP1L, FOXA1, FOXA2, FOXA3, FOXC1, FOXH1, FOXM1, FOXP1, FRAT2, FREM1, FRMD4A, FRMD4B, FRZB, FSCN1, FST, FSTL1, FTH1, FTL, FURIN, FUS, FUT8, FXYD5, FXYD6, FYN, FZD4, FZD5, FZD7, G2E3, G3BP1, GABPB1, GAD1, GADD45A, GADD45GIP1, GAL, GALC, GAMT, GAR1, GART, GAS2L3, GATA2, GATA3, GATA4, GATA6, GATD3, GBA2, GBE1, GCA, GCC2, GCLC, GCSH, GDE1, GDF15, GDI2, GFOD1, GFPT1, GGH, GHITM, GINS2, GJA1, GLA, GLIPR2, GLO1, GLRX5, GLS, GLUL, GMFG, GMNN, GNAI1, GNAI2, GNAS, GNB2, GNB4, GNG11, GNG2, GNG5, GNL3, GNPNAT1, GOLGA4, GOLGB1, GOLM1, GOT1, GPATCH4, GPC3, GPC4, GPC6, GPI, GPM6B, GPN3, GPRC5C, GPSM2, GPSM3, GPT2, GPX1, GPX4, GRAMD1A, GRB10, GRB14, GRK2, GSC, GSE1, GSN, GSTO1, GTF2F2, GTF2I, GTPBP4, GTSE1, GUCY1A1, GUK1, GULP1, GYPA, GYPB, GYPC, GYPE, H1-10, H1-2, H1-3, H1-4, H1-5, H2AC20, H2AJ, H2AX, H2AZ1, H2AZ2, H3-3B, H4C3, HABP2, HACD1, HAGH, HAND1, HAND2, HAPLN1, HAS2, HAT1, HCFC1R1, HDAC7, HDGF, HDIP1, HDLBP, HEG1, HELLS, HELZ, HERC1, HERPUD1, HES1, HHEX, HIBADH, HIBCH, HIF1A, HIPK2, HIPK3, HJURP, HK1, HLA-B, HLA-C, HLA-DRB1, HLA-E, HMBOX1, HMGA1, HMGA2, HMGB1, HMGB2, HMGB3, HMGCR, HMGCS1, HMGN1, HMGN2, HMGN3, HMGN5, HMMR, HNRNPA1, HNRNPA2B1, HNRNPAB, HNRNPF, HNRNPH1, HNRNPH3, HNRNPM, HNRNPR, HNRNPU, HOOK2, HOPX, HOXB1, HOXB2, HOXB4, HOXB5, HP1BP3, HPN, HPRT1, HPS3, HRAS, HRC, HS2ST1, HS6ST1, HSD17B11, HSP90AA1, HSP90AB1, HSP90B1, HSPA1A, HSPA5, HSPA8, HSPA9, HSPB1, HSPD1, HSPE1, HSPG2, HSPH1, HTRA1, ICAM2, ID1, ID2, ID3, ID4, IDH1, IDH2, IDS, IER2, IER3, IER5L, IFI16, IFI27L2, IFITM2, IFITM3, IFT20, IFT25, IGDCC3, IGF1R, IGF2, IGFBP2, IGFBP3, IGFBP4, IGFBP6, IGFBP7, IGSF3, IHH, IKBIP, IL17RD, IL6ST, ILF2, ILK, IMP3, IMPDH2, INAFM2, INCENP, INKA1, INPP5F, INSIG1, INSIG2, INTS6L, IPO5, IPO7, IQGAP1, IQGAP2, IQGAP3, IRF2BP2, IRS1, IRX3, ISCA2, ISG15, ISL1, ISYNA1, ITFG1, ITGA1, ITGA8, ITGAV, ITGB1, ITGB3BP, ITLN2, ITM2B, ITM2C, ITPA, ITPRID2, ITSN1, IVNS1ABP, JADE1, JAK1, JAM3, JCAD, JPT1, JUN, JUND, JUP, KANK1, KANK2, KAT7, KAZN, KCNIP4, KCNK1, KCNK12, KCNV1, KCTD12, KCTD20, KCTD9, KDELR1, KDELR2, KDM5B, KDM6A, KDR, KHDRBS3, KIAA0232, KIAA0586, KIF11, KIF14, KIF18A, KIF18B, KIF20A, KIF20B, KIF21A, KIF22, KIF23, KIF2C, KIF4A, KIF5B, KIFAP3, KIFC1, KLF10, KLF12, KLF2, KLF3, KLF6, KLHDC3, KLHDC8B, KLHL4, KLHL7, KMT2E, KMT5A, KNL1, KNSTRN, KNTC1, KPNA2, KPNA3, KPNA4, KRT10, KRT18, KRT19, KRT8, KTN1, KXD1, L1TD1, LAMA1, LAMB1, LAMB2, LAMC1, LAMP1, LAMTOR1, LAPTM4A, LAPTM4B, LAPTM5, LARP1, LARP7, LBH, LBR, LCORL, LCP1, LDB2, LDB3, LDHA, LDHB, LDOC1, LEF1, LEPR, LEPROT, LFNG, LGALS1, LGALS2, LGALS3, LGI2, LGMN, LGR4, LHFPL2, LHFPL6, LHX1, LIFR, LIG1, LIMS1, LIN28A, LIX1, LLGL2, LMAN1, LMNA, LMNB1, LMO2, LMO4, LMO7, LMOD1, LOXL2, LPGAT1, LPIN1, LPP, LRAT, LRATD2, LRIG3, LRP1, LRP10, LRPPRC, LRRC2, LRRC32, LRRC75A, LRRN4, LRRTM1, LSM3, LSM5, LSM6, LSM7, LTBP1, LTV1, LUM, LUZP1, LY6E, LYAR, LYL1, LYN, LYPLA1, LZTS1, MACF1, MACROH2A1, MACROH2A2, MAD2L1, MAFG, MAGED1, MAGED2, MAGEF1, MAGEH1, MAGI1, MAGOH, MAL2, MAMLD1, MAN1A1, MAN1A2, MAN2A1, MAP1A, MAP1B, MAP3K11, MAP3K20, MAP3K3, MAP3K4, MAP4K4, MAP4K5, MARCHF3, MARCKS, MARCKSL1, MASP1, MASTL, MAZ, MB, MBOAT7, MCAM, MCC, MCM10, MCM3, MCM4, MCM5, MCM6, MCM7, MDFI, MDH1, MDH2, MDK, MDM2, MDN1, MEF2A, MEF2C, MEIS2, MEIS3, MELK, MESP1, MEST, METAP2, METRN, MFAP4, MFGE8, MGST2, MGST3, MICAL2, MID1, MID1IP1, MIMS2, MIS18A, MIS18BP1, MIXL1, MKI67, MKRN1, MLEC, MLLT11, MLXIP, MMD, MMP2, MMRN2, MMS22L, MND1, MOB1B, MORF4L2, MPC2, MPHOSPH9, MPPED2, MPZL1, MRPL11, MRPL12, MRPL20, MRPL22, MRPL23, MRPL3, MRPL34, MRPL36, MRPL41, MRPL50, MRPS12, MRPS15, MRPS23, MRPS34, MRPS6, MRS2, MRTO4, MSH2, MSH6, MSI2, MSMO1, MSN, MSRB2, MSX1, MSX2, MT-ATP6, MT-CO1, MT-CO2, MT-CO3, MT-CYB, MT-ND1, MT-ND2, MT-ND5, MT-ND6, MTERF4, MTFR1L, MTHFD2, MTMR2, MTPN, MTR, MTSS1, MTTP, MTURN, MVB12A, MVD, MXD3, MXD4, MXI1, MXRA7, MYADM, MYBL2, MYBPC3, MYC, MYCN, MYCT1, MYEF2, MYH10, MYH6, MYH9, MYL12A, MYL12B, MYL3, MYL4, MYL6, MYL7, MYL9, MYLK3, MYO10, MYO1B, MYO1C, MYO6, MYOCD, MYOF, MZT1, NAA10, NAA38, NACA, NASP, NBEAL1, NCAM1, NCAPD2, NCAPG, NCAPG2, NCAPH, NDC80, NDE1, NDFIP1, NDRG2, NDUFA1, NDUFA8, NDUFAF4, NDUFB2, NDUFB3, NDUFB4, NDUFB5, NDUFC2, NDUFS5, NDUFS7, NDUFV2, NEBL, NECAP2, NECTIN2, NEK2, NEO1, NES, NET1, NETO2, NEXN, NFE2L2, NFKBIA, NHERF1, NHERF2, NHP2, NICOL1, NID2, NIFK, NINL, NIP7, NIPBL, NIPSNAP1, NIPSNAP3A, NKTR, NKX2-5, NME1, NME4, NODAL, NOG, NOL4L, NOL7, NOLC1, NOP10, NOP53, NOP56, NOP58, NOVA1, NPC2, NPDC1, NPM1, NPM3, NPPB, NQO1, NQO2, NR6A1, NRDC, NREP, NRP1, NRP2, NSD2, NSD3, NSMCE3, NT5C2, NT5DC2, NTPCR, NTRK2, NTS, NUCKS1, NUCLEOLIN, NUDC, NUDCD2, NUDT1, NUDT15, NUDT4, NUF2, NUSAP1, NUTF2, NXN, OAT, OCIAD2, ODC1, ODF2, ODF2L, OGA, OIP5, OLFM1, ONECUT2, OPA1, ORAI1, ORAI3, ORC6, OSBPL9, OSTC, OTX2, OXR1, P3H2, P4HA1, P4HA2, P4HB, PA2G4, PABIR2, PABPC1, PAICS, PAK1IP1, PAK2, PALLD, PALM2AKAP2, PAM, PAPSS1, PARK7, PARPBP, PARVA, PATJ, PAWR, PBK, PBX1, PBX3, PCBD1, PCDH10, PCDH17, PCDH20, PCDH7, PCLAF, PCM1, PCNA, PCOLCE2, PCSK1N, PDCD4, PDCD5, PDCL3, PDE3A, PDE4DIP, PDGFRA, PDGFRB, PDHA1, PDIA4, PDIA6, PDK1, PDLIM1, PDLIM2, PDLIM5, PDLIM7, PDXDC1, PDZD8, PEA15, PEG10, PERP, PFDN4, PFKP, PFN1, PFN2, PGF, PGK1, PGM1, PGM3, PGP, PGRMC2, PHACTR2, PHB1, PHB2, PHF6, PHGDH, PHIP, PHKB, PHLDA1, PHLDA2, PHLDA3, PHLDB2, PIF1, PIK3C2A, PIK3R3, PIM3, PIMREG, PIP4P2, PIR, PITX2, PJA2, PKDCC, PKIA, PKIG, PKM, PKN1, PKP2, PLAAT3, PLAT, PLCB1, PLCB4, PLCD1, PLCE1, PLCXD3, PLD3, PLEKHA5, PLIN2, PLIN3, PLK1, PLK2, PLN, PLOD1, PLOD2, PLPP5, PLS3, PLSCR1, PLVAP, PLXNA2, PLXND1, PMAIP1, PMEPA1, PMM1, PMP22, PNISR, PNKD, PNO1, PNP, PNRC1, POC1A, PODXL, POLB, POLD3, POLQ, POLR1D, POLR1H, POLR2F, POLR2H, POLR3K, POMP, POP7, POU5F1, PPA1, PPAT, PPFIBP1, PPFIBP2, PPIA, PPIB, PPIC, PPM1G, PPP1CB, PPP1CC, PPP1R12A, PPP1R12B, PPP1R14A, PPP1R14B, PPP1R14C, PPP1R18, PPP1R1A, PPP2R5A, PRC1, PRCP, PRDX1, PRDX3, PRDX4, PRDX5, PRDX6, PRELID1, PRICKLE1, PRKAB2, PRKAG2, PRKAR1A, PRKAR2B, PRKCB, PRKD1, PRKDC, PRKX, PRMT1, PRNP, PROCR, PROS1, PRPSAP1, PRR11, PRRT2, PRSS23, PRSS8, PRTG, PRXL2A, PSAP, PSAT1, PSIP1, PSMA3, PSMA4, PSMA5, PSMA7, PSMC3IP, PSMD10, PSME2, PSMG1, PSRC1, PSTPIP2, PTAR1, PTBP1, PTBP3, PTEN, PTGES3, PTGIS, PTH1R, PTMA, PTMS, PTN, PTP4A1, PTPN13, PTPRD, PTPRE, PTPRF, PTPRM, PTTG1, PUF60, PUM1, PUM3, PXK, PYCR1, QKI, QPRT, QSER1, RAB11A, RAB13, RAB17, RAB25, RAB32, RAB37, RAB3B, RAB4A, RABAC1, RABGGTB, RABL6, RAC3, RACGAP1, RACK1, RAD21, RAD51AP1, RALA, RALY, RALYL, RAMP2, RAN, RANBP1, RANGAP1, RAP1A, RAP1B, RASGRP3, RASIP1, RB1CC1, RBBP7, RBFOX2, RBM17, RBM18, RBM20, RBM24, RBM3, RBM38, RBM47, RBM8A, RBMS1, RBMS3, RBMX, RBP1, RBPMS, RCN1, RCN2, RCSD1, RDH11, RDX, RECK, REEP4, RELN, RESF1, RFC2, RFC4, RFPL2, RGL1, RGS2, RGS4, RGS5, RHEB, RHNO1, RHOA, RHOB, RHOBTB3, RHOC, RHOG, RHOQ, RHOU, RIPPLY3, RIT1, RMI2, RNASEH2A, RNF181, RNF213, RNF26, RNF5, RNPS1, ROBO1, ROBO2, ROR1, ROR2, RORA, RPA2, RPA3, RPF2, RPGR, RPL10, RPL10A, RPL11, RPL12, RPL13, RPL13A, RPL14, RPL15, RPL18, RPL18A, RPL19, RPL21, RPL22, RPL22L1, RPL23, RPL23A, RPL26, RPL27, RPL27A, RPL28, RPL29, RPL3, RPL30, RPL32, RPL34, RPL35, RPL35A, RPL36, RPL36A, RPL37, RPL37A, RPL38, RPL39, RPL4, RPL41, RPL5, RPL6, RPL7, RPL7A, RPL8, RPL9, RPLP0, RPLP1, RPLP2, RPS10, RPS12, RPS13, RPS14, RPS15, RPS15A, RPS16, RPS18, RPS19, RPS2, RPS20, RPS21, RPS23, RPS24, RPS25, RPS26, RPS27, RPS27A, RPS27L, RPS28, RPS29, RPS3, RPS3A, RPS4X, RPS5, RPS6, RPS6KA3, RPS7, RPS8, RPS9, RPSA, RPSA2, RRAS, RRM1, RRM2, RRP1B, RRP36, RRP9, RSL1D1, RSL24D1, RSPO3, RTKN2, RTL8C, RTN3, RTN4, RUBCNL, RUFY3, RUNX1T1, RUSC1, RUVBL1, RXRA, RYBP, RYR2, S100A10, S100A11, S100A13, S100A14, S100A16, S100A4, S100A6, SACK1D, SALL1, SAMSN1, SAP30, SAPCD2, SARAF, SASH1, SAT1, SBSPON, SC5D, SCD, SCGN, SCLT1, SCMH1, SCML1, SCOC, SCP2, SDCBP, SDCCAG8, SDHA, SEC11A, SEC14L1, SEC24D, SEC31A, SEC61G, SELENOH, SELENOP, SELENOW, SEMA3E, SEMA6A, SEPHS1, SEPTIN11, SEPTIN7, SERF2, SERHL2, SERINC1, SERINC3, SERP1, SERPINB1, SERPINB6, SERPINB9, SERPINE1, SERPINE2, SERPINF2, SERPING1, SERPINH1, SESN3, SET, SETD5, SF3A3, SF3B1, SFPQ, SFRP1, SFRP2, SGIP1, SGO1, SGO2, SGPL1, SH3BGRL, SH3BGRL3, SH3BP5, SH3GLB1, SH3YL1, SHC1, SHCBP1, SHD, SHE, SHISA3, SHISA5, SHISAL2B, SHMT1, SINHCAF, SIPA1L2, SIRAL2, SIVA1, SKA1, SKA2, SKIL, SLBP, SLC16A1, SLC16A3, SLC1A3, SLC20A1, SLC25A11, SLC25A13, SLC25A37, SLC25A39, SLC25A4, SLC25A5, SLC25A6, SLC29A1, SLC2A1, SLC2A3, SLC37A4, SLC38A1, SLC38A2, SLC39A1, SLC39A7, SLC39A8, SLC3A2, SLC40A1, SLC44A1, SLC7A2, SLC7A5, SLC7A7, SLC8A1, SLCO2A1, SLIRP, SLX9, SMAD6, SMAD7, SMAD9, SMAGP, SMAP1, SMARCA1, SMARCC1, SMC1A, SMC2, SMC3, SMC4, SMCHD1, SMIM24, SMPX, SMS, SMTN, SMURF2, SMYD1, SNRNP40, SNRPA1, SNRPB, SNRPB2, SNRPD1, SNRPD2, SNRPD3, SNRPE, SNRPF, SNRPG, SNTA1, SNU13, SNX3, SOCS1, SOCS3, SOD3, SORBS1, SORBS2, SORD, SORL1, SOST, SOX11, SOX4, SOX7, SP5, SPAG5, SPARC, SPART, SPATS2L, SPC24, SPC25, SPCS3, SPDL1, SPINT1, SPINT2, SPOCK2, SPP1, SPRING1, SPRY1, SPRY4, SPTBN1, SQLE, SREK1IP1, SRGAP1, SRGAP2, SRI, SRM, SRSF2, SRSF3, SRSF7, SRSF9, SSB, SSBP1, SSBP2, SSBP3, SSBP4, SSNA1, SSRP1, SSX2IP, ST6GAL1, STAG2, STARD10, STARD4, STAT3, STIL, STK17B, STK26, STMN1, STOM, STOML2, STRAP, STT3B, STX16, STX3, SUB1, SUGP2, SULT1A1, SULT1C4, SUMO2, SUN2, SUPT16H, SUPT4H1, SVIL, SWAP70, SYAP1, SYNCRIP, SYNE2, SYNGR1, SYT10, SYTL5, TAC3, TACC1, TACC3, TAF1D, TAFA4, TAGLN, TAGLN2, TAL1, TANC2, TAOK3, TAX1BP1, TBC1D1, TBC1D15, TBC1D4, TBC1D7, TBCA, TBX2, TBX3, TBXT, TCAF1, TCEA1, TCEAL9, TCF4, TCF7L2, TCP1, TEAD1, TECRL, TEK, TENT5A, TERF1, TERF2IP, TESC, TFAM, TFDP1, TFPI, TGFB1, TGFB2, TGFBI, TGIF1, TGM2, TGOLN2, THBS1, THBS4, THRAP3, THY1, TIAM2, TIMM10, TIMM13, TIMP1, TIMP3, TIPARP, TIPE1, TJP1, TJP2, TK1, TKT, TLCD4, TLE2, TLE5, TLN1, TLN2, TLNRD1, TM4SF1, TM7SF2, TMA7, TMBIM1, TMC6, TMED2, TMED9, TMEM106B, TMEM106C, TMEM123, TMEM135, TMEM141, TMEM14B, TMEM14C, TMEM167A, TMEM185A, TMEM219, TMEM243, TMEM256, TMEM258, TMEM47, TMEM54, TMEM65, TMEM87A, TMEM88, TMEM9, TMEM97, TMEM98, TMF1, TMOD1, TMPO, TMSB10, TMSB15A, TMSB15B, TMSB4X, TMT1A, TMX4, TNC, TNFRSF12A, TNFRSF19, TNFRSF1A, TNIK, TNNC1, TNNI1, TNNT1, TNNT2, TNPO1, TNRC6B, TOMM20, TOMM40, TOMM7, TOP1, TOP2A, TOP3A, TP53I11, TPD52, TPD52L1, TPI1, TPM1, TPM2, TPM3, TPM4, TPST2, TPT1, TPX2, TRDN, TRIM24, TRIM27, TRIM28, TRIM55, TRIM59, TRIM71, TRIM8, TRIQK, TRIR, TRMT10C, TROAP, TSC22D1, TSC22D3, TSC22D4, TSPAN14, TSPAN18, TSPAN3, TSPAN5, TSPO, TTC3, TTC39B, TTK, TTN, TTR, TUBA1A, TUBA1B, TUBA1C, TUBB, TUBB2A, TUBB2B, TUBB4B, TUBB6, TUFM, TUSC3, TWIST1, TXN, TXNDC17, TXNIP, TXNL4A, TXNRD1, TYMS, TYRO3, TYRP1, U2AF1, UACA, UBA2, UBA6, UBALD2, UBE2C, UBE2G2, UBE2H, UBE2I, UBE2J1, UBE2L3, UBE2L6, UBE2N, UBE2S, UBE2T, UBL3, UCHL1, UFM1, UGP2, UNC45B, UNC50, UNC5B, UNG, UPP1, UQCR10, UQCRB, UQCRC2, UQCRFS1, UROD, USO1, USP1, USP15, UTP14A, UTP18, UTP20, VAMP2, VAMP8, VAPA, VASP, VAT1, VAV3, VCAN, VCL, VDAC1, VDAC2, VDAC3, VEGFA, VEZT, VIL1, VIM, VPS29, VRK1, VRTN, VTI1B, VWDE, WASF2, WDHD1, WDR1, WDR43, WDR54, WDR72, WEE1, WFDC2, WFIKKN1, WIPI1, WLS, WNT2, WNT5A, WSB1, WTAP, WWTR1, XBP1, XIRP1, XPNPEP1, XPO1, XRCC2, XRCC5, XRN2, XXYLT1, YARS1, YBX1, YBX3, YES1, YIF1A, YPEL2, YPEL5, YRDC, YTHDC1, YWHAB, YWHAE, YWHAH, YWHAZ, ZC2HC1A, ZC3H15, ZCCHC24, ZEB1, ZEB2, ZFP36L1, ZFP36L2, ZFP42, ZGRF1, ZIC2, ZIC3, ZKSCAN1, ZMAT3, ZMYM1, ZMYND8, ZNF281, ZNF292, ZNF451, ZNF467, ZNF511, ZNF521, ZNF608, ZNF611, ZNF90, ZNRF1, ZWINT, ZYX

Column: 41467_2023_36764_MOESM12_ESM.xlsx-qPCR_primers-Gene
Caption: quantified by qPCR using 1 µl cDNA, the Power SYBR Green PCR Master Mix (436765**9**)  Supplementary Data 9
Genes (34): BMP4, BNC2, COL1A2, CXCR4, FGF10, FHL2, FN1, GAPDH, HAND1, HOXB6, IRX3, IRX4, ISL1, ITGA8, KCNA5, KCNJ3, MAB21L2, MESP1, MYH7, MYL2, MYL3, MYL7, NKX2-5, NR2F2, RSPO3, SHOX2, TBX1, TBX5, TBXT, THBS4, TNNI1, TNNI3, TNNT2, WNT5A

Column: 41467_2023_36764_MOESM6_ESM.xlsx-1-RAET1E
Caption: showing co-expression with other key JCF markers (MAB21L2, HOXB5, HOXB6, HAND1, BNC2; Supplementary Data **3**)  Supplementary Data 3
Genes (36): ACKR3, ADAMTS15, ADAMTS9, ALCAM, ANXA2, CA4, CAPN2, CD248, CD44, CFC1, CORIN, DLK1, ECE1, EMP2, FGFR3, HCN1, HSPA5, IL11RA, IL6ST, ITGA8, LGALS1, LY75, MXRA8, NRP1, NTSR1, PMP22, S1PR1, SLC1A3, SULF1, TEK, UNC5C, VASN, VCAM1, VSIR, WNT2, WNT6
